Paper: PMC7435545 (part 1 of 2)
Source: Rummagene, which extracts columns of genes from supplementary tables. Genes are given as human symbols even where the study used another organism, and not in the table's order.

Column: MGG3-8-e1442-s004.xlsx-Sheet1-Unnamed_1
Caption: genes was observed (Figure 1b). According to differential expressed genes in each cluster (Table **S2**)  Table S2  Click here for additional data file
Genes (1378): PSME1 CD9 NUDT4 TAPBP RIDA SRP9 PCK1 ARF6 VAMP2 ARGLU1 TMEM59 IDH2 RPL35 CCNI HAO2 SRSF10 ATG3 DPM3 CD2 AHCY ABHD14A-ACY1 HSPB1 COBLL1 CYP4A11 BNIP3 TMBIM6 SRSF3 MOB1A ATP6V1D TPD52 MICOS13 TRIM38 NDUFA11 CAST RPL26 ACMSD LGMN FGL2 MAL PNKD NIPSNAP2 RNPS1 PPFIBP1 DRAP1 CIRBP SMIM14 CD24 S100A9 CSTB IL7R H3-3B PSMD8 SLC7A7 CFI OAT RPL30 TRA2B SPP1 TAX1BP1 TUBB4B TMEM213 LY96 IL2RG C11orf58 CMBL BACE2 NFAT5 ATP5MC3 ATP5F1C ETFB DUSP15 RAN MT1H PABPC1 CNN3 NDUFS8 HSPA8 UQCC2 POLE4 SPI1 NHERF1 PRRC2C AKAP9 ALB RPS13 ERBB2 THY1 PSMB9 TFPI2 ATP1B3 GSTA1 PET100 CPM HSPA1A TNFRSF1A AK2 TUBB2B RPS21 PTH1R NDUFC2 EIF3F COL18A1 RPS20 LRRFIP1 TXN RPS7 CDH1 CDC42SE2 CTSC EPHX2 DOK2 MACROH2A1 HOPX APOBEC3G CD99 IFITM2 QTRT1 COXFA4 UBC VPREB3 FAM162A HADHB ACSM2A ADI1 CAP1 RNF149 MAP1LC3A VCAM1 ARHGEF28 TRAF3IP3 MRPL41 RTN3 UCP2 COX5B CALD1 HSP90B1 RPL10 FAM151A PDCD6 SLC5A2 S100A2 CLDN2 SCCPDH ACTN4 CEBPD GPT PLEKHA1 MRPS18C CNPY3 RPS25 MYO6 DEK ATP6V1E1 ETFRF1 PARD6B CD14 ARRB2 ALDH2 PAX8 TPMT SNRPN RPS17 GIMAP7 SELENOS MPHOSPH8 HNRNPM PTPN6 CASP1 HINT2 SUCLG2 LYPLA1 UGCG RPL32 RHEB S100A10 HLA-C INSR TLE5 CD44 CST3 MSRA SRRM2 HLA-DMA HLA-DRB1 MGST1 IFI27L2 RANBP1 DNPH1 ATP5MF RCAN2 RPL34 PSMB8 RPL11 RPL28 RPSA GIMAP4 KRT8 SEC62 EEF1B2 PTPRE RPS4Y1 PRDX3 RALGPS2 CXXC5 CXCR4 ISCU PDZK1IP1 MICOS10 DBI MT-ATP6 GSN MIF ANGPTL3 LY86 SGK1 ATP5F1A CD53 GZMB MUC1 SLPI CBR1 KCNJ15 MARCKS ARL4C PFN2 JUND OSTF1 NDUFA12 NDUFA6 DLD FCN1 LSM6 PAXX FYN IGFBP7 GPR155 CSNK1A1 DNAJB1 COX7A2 CD37 DUSP6 HOOK2 AKR1B1 TMA7 ACOT13 ANXA4 NDUFS2 LDHB AIF1 RSL24D1 NDUFV1 HMGB1 DUSP9 MT-ND4 C12orf75 SNU13 ATP5F1D CANX YWHAZ RAC1 LAT AK4 RPL39 GAPDH IDH3G SOD1 SERP1 UMOD NOP10 ERP27 CD7 LEPROTL1 RPL18 PLXNB2 HSD11B2 MT-ND4L CYSTM1 MDH1 MT1G JAK1 CLDN8 SYPL1 ALDH7A1 VDAC3 COA3 HIF1A VMP1 FOSL2 IQGAP1 SLC25A4 HNRNPDL EEF1D RPL36AL RPLP1 SRP14 SLC39A4 GDA BANF1 FPR1 LYAR RAB3IP RALBP1 CCNL1 NDUFB6 LACTB2 SLC47A2 JCHAIN SLC13A1 UNC5CL SMAP2 SMIM5 YBX3 GSTM3 ISG15 RDX GABARAPL2 EVI2B GALM UQCRFS1 ITGB8 PAH SERPINA1 RPS2 SLC25A6 TNFRSF12A RPL10A RBM47 VDAC1 PLAUR HLA-F G0S2 ATP5MJ ARPC5L PCSK1N COX6A1 SRSF9 MT-ND1 RBM6 SRI HIGD1A ATP5MC2 ANXA5 RPL12 NIT2 RPL3 CHP1 RAB10 PSME2 DDX21 ACLY SRSF7 B2M FXYD4 PPA1 CD151 SERBP1 FKBP1A METAP2 GSTO1 TMEM141 AQP3 RNASE6 ARHGDIB LYN MYO1F NTN4 DDX5 SKP1 DCXR SDHB CTSD PPP1CB PTGR1 ZFAND1 CREM CLEC12A DHRS7 DAB2 MAL2 HLA-DPB1 ANXA7 MIA2 COX7A2L SLC13A3 ZFAND5 NKG7 YWHAH SELENOW ID3 TGOLN2 LDHA CAPG CARD16 NDUFB7 MDH2 YWHAE ZFYVE21 ARHGAP18 MAOA HLA-DRA HNRNPA3 PPIB CD3E HSP90AA1 NQO2 ICAM3 NBDY UQCRH FAM133B ASAH1 CD74 GNAI2 GLUL LIPA ECH1 C12orf57 AHCYL1 ACY3 ARPC3 CCND1 HCK N4BP2L2 MRPL34 SLC25A39 FN3K BICC1 CRYAB ZNF207 NKTR EPS8 AGXT PNRC2 CNDP2 ATP5PF CD164 SMS PLG PCNP HCST HSPA1B ARL16 ATP1A1 NDUFS6 DYNLL1 ID2 PDHB YPEL3 EEF2 TMED10 SEC11A ANAPC11 TRAM1 NCF2 MS4A1 DNAJC19 MCCD1 PFKFB3 DPEP1 PDHA1 RPS14 ETFA PNISR GABARAPL1 SNX10 IFI16 ARPC5 ZCRB1 CNBP ECHS1 ZFP36 PPIG RPL22 MOCS2 TPP1 RIPOR2 ARHGAP24 RPL36 CD59 SF3B1 ACSM2B TMEM230 LGALS1 MYL6 MORF4L1 SLC11A1 ARID1B UQCR11 CFP SIGIRR SRGN ERP29 CD63 SF3B6 PRDX2 SDC4 BBOX1 SPAG7 LGALS2 ASH1L NUCKS1 EIF3H ADIRF ACTG1 HLA-DQA1 ASGR1 CA2 ANAPC13 NARS1 APLP2 RPS5 PRDX5 RPS3 TXNIP XBP1 SNRNP25 ACADM CAPZB CHDH MRPL33 RPS19 EVL FABP1 ARL2 BST2 SWAP70 BCAM PSMB10 C1orf162 MRPS7 FAU RPLP2 CNPY2 PPP1CA SERF2 CD47 ACTR2 SOX4 ATP5F1B NUMB MORN2 CLEC2D ENPEP SCOC RPL5 LSP1 RPS10 RPS12 HLA-DMB RPLP0 IDNK DDX17 CCND3 TNFAIP8 SLC5A12 ATP6V1G3 TCEAL9 HIBCH ACADVL UBB RGS10 GRN CYC1 SON PGK1 TYMP SRARP PRODH2 CHMP5 TMEM50A SVIP SMIM24 CORO1A GCAT GMFG TAX1BP3 BEX4 SPCS1 PRAP1 VDAC2 PLEK TKT ATOX1 ZYX ALOX5AP PIGR CLIC1 TINAG CRYL1 SNRPE YWHAQ CARHSP1 DMRT2 CSF1R KRT18 FCGR3A CALR ITGB1 S100A12 MIEN1 DMKN SLC25A37 RPS15 RACK1 UQCRC2 GRHPR GGH LST1 LSM8 AKR7A3 PPP2R5C ASPDH LAMP1 CISD1 IFI30 EFCAB14 ATP5MG BRI3 CST7 PRR13 CD3D PNRC1 CCNG1 CMPK1 TMSB4X SLC22A2 ST13 HSPD1 ANXA11 ENO1 HMGN1 HNRNPA2B1 ARPC4 OXCT1 HNRNPH1 AGRN GPSM3 RPS3A ATP6V1G1 SLC38A1 ZEB2 SFT2D1 RBM39 NAP1L1 PLAAT4 NDUFA8 AKR1A1 HNRNPF TMEM176A COX7C RAB29 NUPR2 MT1E GNG11 DYNLT3 NDUFS7 NAT8 USH1C HMGCL NENF GLTP PDIA6 HPN NFIB SLIRP EIF3E RPS4X MSI2 TTC3 HNRNPD CD81 EPCAM RHOC BTG1 LRRC25 APOM MRPS6 RPL19 HSBP1 IMPA2 FAM107B GHITM RPL37 RPS28 ZKSCAN1 AMN KNG1 RAC2 ATP5F1E PATJ ZC3H15 SRRM1 UCHL1 GLYAT DECR1 SF1 HINT1 NDUFA10 JUN SAT1 SLC3A1 LCK WDR18 RTN4 BCL11A IGSF6 LAPTM5 SLC3A2 CCDC12 CBX6 ALDH6A1 PSMB1 NAA38 HPRT1 IGFBP2 CD82 TBC1D1 GIPC2 RPL17 RBPMS NDUFV2 TUBB ACAT1 HMGB2 AHNAK BHMT2 KRT7 ACAA2 SARAF GAMT PFN1 TXNL4A FHIT TSC22D1 MTPN BPHL IKZF1 FCRLA HLA-A CD3G CTSZ TNFSF13B ATP1B1 MT2A GALNT11 PABPN1 LMNA AQP2 AIF1L NDUFC1 RDH10 PFDN5 HSP90AB1 S100A6 MIOX FUT6 EPS8L2 EMX2 H4C3 GZMA NHP2 SLC25A29 CLDN4 TMEM256 SMIM22 ACAA1 CAPZA2 PSMA3 CTSB TMEM167A TMBIM4 FNIP2 FGR PLS3 JAML NUP214 MT-CYB MSRB1 COX6B1 RPS18 LGALS3 DUSP2 HLA-E TXN2 FAM24B CUBN FOLR1 FLNA VASP GNG5 KLRB1 SLC22A8 BOLA3 ANXA1 PPP1R1A LAMTOR4 STOML2 EIF3D SDHD RSRP1 UBA52 CD79B TPM4 AOC1 RARRES2 AAK1 COMMD6 RPS24 AGT S100A1 HLA-B MGST3 KRT10 SH3BGRL3 GPX3 NME3 MNDA GNLY SLC22A6 SPINK1 CRIP1 YBX1 MT-ND6 NRP1 COMT ATP6V0E1 NAMPT SYNGR2 HEBP2 SNRNP70 ARHGAP29 SCIN MT1X TCIM MSRB2 GTF3A CSTA PDIA3 ST6GAL1 KRTCAP2 PTPRC AGMAT NDUFB8 RPS27A SLC25A5 FCMR CD48 STK4 TIMP1 ARPC2 COX7A1 RPL13 GTF2I RPL7 SCP2 MPEG1 BID MPST CD46 NOP53 NME4 EIF6 PILRA GZMH NCOR2 CLIC4 HLA-DQA2 NAPRT MYL12B SQSTM1 TERF2IP CLEC7A FCGRT TSPAN1 ARPC1B C1QBP CYTIP DEFB1 EIF5B POU2F2 ADH5 UQCRB ATP6V0B TMEM52B CPVL SNX2 PTMA SET SLC2A3 ARL6IP1 CRYZ BHMT RPS29 BKGD PEPD BEX3 RPL8 RGS2 FTCD PARK7 IFNGR2 TPI1 RPL38 AIG1 ACTB ABHD14A PSAT1 JUP SYNE2 SRSF2 S100A11 HAX1 RAB2A CTTN CFLAR NDUFAB1 BAG1 NDUFS3 NACA MYL12A RPS11 VBP1 MRPL16 SCARB2 KLF6 NFKBIA CTSS EFHD1 RPL18A ECI2 SORBS2 DRAM2 RPL23A RHOA RPS9 ARL6IP5 LRRFIP2 SSR4 SERPING1 ENOSF1 VSIR DSTN TINAGL1 PYCARD GDI2 ITGB1BP1 PDZK1 ATP5PD XRCC5 RPL31 MRPL36 HSPA5 PSMB7 LSM7 CHD9 GNB2 MPZL2 WARS1 REEP5 ITM2A CD68 HNRNPA1 RPL21 KLRG1 CCL4 MAGED2 COTL1 ARID5B FUS MS4A6A HCLS1 TCEA3 PSAP PRKAR1A TPM3 CAPZA1 PRF1 HGD ELF3 VIM SRSF6 SLC22A7 PDK4 LIMD2 SLC5A3 PPA2 NDUFA1 RPL15 NDUFB5 TCEAL4 LTB MT-ND5 AQP1 CYRIB RAP1A NAPSA RPS8 SH3BGRL SUMO1 CD69 CLEC2B OGA MPC1 APOE PPCS TGIF1 RBP4 MSN LRPAP1 TNFSF10 POLR2K PKM GRPEL1 FAM229B TMEM123 CKB SLC34A1 CTSA SERPINB1 PSMA2 BCL2A1 TNFRSF1B ZBTB20 GLRX5 KSR2 RASSF4 AKR7A2 HERPUD1 TSPO TMEM176B PLEKHA5 TSTD1 RPS6 CFL1 TM9SF3 ADTRP ATP5MC1 LPP QDPR HLA-DRB5 MTDH RPS16 ANAPC16 KTN1 ESD APP CKLF COX17 CDH6 NDRG1 TAGLN2 CLU HAGH NDUFB4 CD247 IL17RB SUMO2 STK17B RCAN1 SPINT2 PPIA SCRN2 NDUFB10 RHOG SEC61G S100A8 ITGB2 SMIM30 SSR2 FXYD2 TUBA1A NDRG2 LGALS9 CEBPB FYB1 H1-10 HMGN2 TMEM205 HACD3 MAT2A SLC22A12 EIF3J RHOB COX8A ATP5PO RNF130 RPL27A JPT1 RPL13A TMSB10 LRP2 CYBA RPL7A LAPTM4A CRIP2 AIFM1 PKHD1 WFDC2 AP1S2 UQCR10 HP1BP3 RHOBTB3 RPL41 WSB1 CYFIP2 GYPC TUBA1B PHYH FCER1G LCP1 VCAN SLC16A9 ACOT7 GDF15 CYB5A PLAAT3 TPM1 SSR1 LILRA5 SELENOP LEPROT RPL14 RETREG1 TNRC6B EIF1 MT-CO1 MPC2 DMAC1 PAX2 RPL4 LILRB2 RPS27L CYBB KLF2 MT1F NPC2 DDX46 WDR1 CHCHD2 HIBADH RAP1B DAZAP2 TRPM3 LITAF ANXA2 NCF1 IL18 RPL36A KIF12 TSC22D3 PUM3 SDCBP ATP6V0D2 PCP4 TACSTD2 IFITM3 TCF25 ID1 CALM2 ZFP36L2 PEBP1 PAPOLA PVALB TMED2 PTER RPL9 EFHD2 STXBP2 DUSP1 SCAF11 B4GALT1 RPL35A FKBP2 H3-3A CD52 BDH2 ALDH4A1 RBM3 LUC7L3 RPL27 GLIPR1 TYROBP ITM2B PSMB5 SPTBN1 MEF2C CRIM1 CCL5 ERLN ILF2 SLC47A1 ACTR3 MT-ND2 HVCN1 DDX3X MT-CO3 AP1S1 BSG CHLSN SLC17A1 NDUFB3 MLF2 FGFBP2 CDC42 SUB1 ERH NDUFA5 UBXN4 EID1 FOS SLC6A13 MT-CO2 MARCKSL1 CXCL14 IFITM1 ISG20 ANK2 RNASET2 CLDN10 GLYATL1 FXYD5 CTSW SCNN1A MST1 MAFB CLDN7 COX7B GCA GPX4 ATP6AP2 IER2 GNAS SLC27A2 RPL24 RPL6 POLR2L ARG2 VPS13A PGRMC1 CASP4 MS4A7 NUPR1 EEF1A1 PRDX1 CFD RPS15A COX6C EIF4E NDUFB2 FOLR3 NDUFS4 TMCO1 STAT3 NFE2L2 OAZ1 KLRD1 VAMP5 ASRGL1 SLC4A4 RBP5 MRPS12 COX4I1 HDDC2 ATP6V1F PPT1 FBP1 DYNC1I2 SRSF5 FARP1 SFPQ ZFP36L1 SRSF11 PTGER3 CCDC198 PPDPF SDHC HNRNPC CYCS PPP1R18 EIF3K S100A4 BRK1 RPL37A AKR1C3 SDHA LY6E HES1 STK17A SELENOF BANK1 RBM25 PPP2R5A RPS27 POLR2J3 TAF1D CHCHD10 IRF1 UBL5 KRT19 SMDT1 KCNJ16 JUNB PRDX6 SORD PTP4A2 SLC39A5 CHMP4A CTNND1 SELENOM MCL1 DDT GOLGA4 HLA-DPA1 TMED4 AURKAIP1 ANP32B AP2S1 CTSH SELL SAMHD1 ACAP1 SBDS BIN2 HNRNPA0 UBE2D1 EXOSC7 PRELID1 SHMT1 SMCO4 BIRC3 IL32 GOT1 SNRPB S100A13 SMIM32 PHPT1 PTTG1IP KHK ANXA6 AZGP1 ASS1 DDX24 MT-ND3 LYZ PLAC8 MRPS35 NICOL1 ZBED11 FOSB GATA3 TOMM7 IVNS1ABP UGT2B7 COX5A ANPEP NUDT8 HNRNPU HMOX1 NDUFB9 CAPNS1 CD79A RPL29 ALDH1A1 BEX2 GZMM CMTM6 RPS23 MMP7 UFC1 BBLN FTH1 OST4 PCSK7 ARF1 CDH16 CLTRN HLA-DQB1 TBC1D10C EMP3

Column: MGG3-8-e1442-s006.xlsx-Sheet1-Cluster_1
Caption: to downstream GO and KEGG analysis (Complete ACE2 co‐expressed genes are documented in Table **S4**)  Table S4  Click here for additional data file
Genes (1642): MXD3 TMEM131L NFE2L1 ELF1 STARD3NL CTH PMM2 GABPB1 UQCRC2 FBXL5 COG3 TMEM179B TIPIN FREM2 PLXDC2 GOSR1 EFNB2 ROBO1 CD74 HNRNPA2B1 CMAS MRPS18B DIO1 DCTN6 ATP6V0C CANX SLC4A8 FAN1 TCN2 SLC12A5 PHYH RRP36 GLUD2 TMEM259 DGAT1 LOC102724594 RAB29 FBXO3 UQCRFS1 COG6 RALGAPA2 PRNP ERP44 ATP2C1 ACOX3 ACO2 CLPTM1 PTGDS ADH5 SLC2A6 HAGH DMPK ZDHHC3 RGS1 SLC23A1 KCNMB3 ABCC6 FBXL6 SLC3A1 CRYL1 PIGV MRPS26 CYP4F2 EMC3 PI4K2B TUBA4A PRDX4 TMED10 HOGA1 TESPA1 KL PTGER4 SLC5A8 SCPEP1 SIGLEC15 GNG3 SLC13A2 TBC1D1 CEP70 KGD4 UGT3A1 RNF5 EFNA1 MT-ND4 DPP7 FIBIN TMEM101 NDRG1 PPP2R5C SLX4 C18orf54 SH3BP5 ZNF746 TLR4 EP300 GLCCI1 PGP SRPRA LRPAP1 CGRRF1 PLEKHA5 STXBP3 DDC MAB21L4 PCMT1 ACSM2A ZBTB33 EPB41L2 PCDHGB7 MON1A RTN4 CTNND2 HYDIN PIAS2 CERT1 THEM4 CNBP SLC44A1 SLC6A18 ATL2 MRPL32 PRPSAP2 FAM13C SLC7A13 LNPEP UXS1 CPN2 MTDH SNRPF SPEN LANCL2 TM6SF1 OSBPL1A RSL1D1 C12orf57 LARGE2 MRPS23 PSIP1 CGNL1 DCUN1D2 MSX1 ALPL SLC35D1 SELENOF ARCN1 AMFR BCLAF1 CYP4A22 CDIPT ATP10D CES2 DENND6A CYB5A PPA1 GNS RPS13 ALDOB ACVR1 SYNE2 PMEL GDNF PROZ SLC30A2 UNC119B PTTG1IP CISD2 CFAP69 ERO1A CCDC30 TOX4 NUDCD2 ALDH1A2 ATF2 SELENOO CST3 AGMAT TSC22D3 TM9SF4 MBOAT2 CAV1 CDS2 PTPN23 VAPA CBX8 LGMN OVOL1 PSMB4 GALNT11 HSPE1 ATP1B1 RPH3A CYBA SLC30A6 SUGCT ID4 TGM1 LMOD3 EPB41L1 SZT2 MSRB1 CTXN3 SANBR SNRPD3 SYP STX17 CREBBP CTSL NGLY1 RHBDL2 PALM ERRFI1 ADCY1 SLC7A9 MYORG DGKB ABCC5 CUBN CCR1 SOX9 RHOA CMC4 PPP2CB FOLR1 SEC11A EEF1D SLC3A2 PTGFR ADIPOR1 TMEM245 TEX264 PDZK1 ZNF202 EEF1B2 G2E3 ADCY2 RTL10 PRXL2A MROH7 PRRG3 CHTOP OPCML SLC6A19 TOM1 MCCC2 NCOA1 BPHL SAP18 KDELR1 FBXO7 NANS FCGR2A TOP2B PTGR1 NAT8 RNF114 FYN AKAP12 ATP6V1C2 MIA3 CDK20 SSR1 CA4 MGLL KLF9 SPTB CTR9 AMN MAN1B1 TM9SF2 RICTOR CCS GLTPD2 SLC22A2 HSP90AA1 TRIR IKZF1 CLN3 ZNF665 NUDC NDUFA5 DRC4 JKAMP BRD2 FGF12 PEX11A HYKK PIGR CD46 TMBIM6 A1CF PLGLB1 PSAP GPRC5C UGT1A6 KIAA1958 ISY1 SUPT4H1 TMT1B CDADC1 TNFRSF21 SLC24A4 ALG14 FBLL1 LTC4S KIF18A FLRT3 HSPA9 VIPR2 RNFT1 CDHR2 FAM3C CRPPA CIAO3 IMPA1 PPP2R1B NDUFA8 ATP6V0E2 GPR137B DONSON LSM12 UBE3B TMTC3 KDM2A RORB GCLC TMEM125 TMEM109 SLC75A1 SLC35A3 PCYOX1 AUP1 SLC50A1 TFDP2 ROGDI LTB4R2 RAB37 SLC35B2 PMVK NAIP ZNF3 ARSA DMTN ARHGEF5 TMEM63A APOO SEL1L NACA2 GAR1 CLDN7 NT5E EXD2 GATM UGT2A1 MAGT1 GGCT ELL FCGRT ST3GAL6 PDCD2 FAM185A PITHD1 FNBP4 RMDN3 CYS1 IGSF6 UGT2B7 TUBA1C EID1 TECR SCRIB PYHIN1 GTF2A2 FARP1 STARD9 ASAH1 BIN2 PTPRD KLHL3 GUSB SOSTDC1 CITED1 MAP2K3 SDK2 XIAP TPP1 YY2 NELFCD RP2 KCNJ13 NR1H4 GZF1 ST13 HOXB2 TMEM50A TXN FKBP2 PDGFA IFIH1 GSN ZNF770 COPRS COCH ZNF33B BST1 GALNS RPN2 SLC61A1 HLA-C LPIN3 PMM1 BAMBI ATP6AP2 ETFA VSIG1 QDPR INTS13 LMAN1 GABARAPL2 RENBP MT-CO2 GLRX PITRM1 RABAC1 SUPT20H TMEM70 BDNF CYP17A1 ETNPPL EPCAM GHITM HAUS7 PRKD2 HELZ2 EHBP1L1 NYNRIN MRPL20 NFU1 ATP8B2 SUSD3 ULK2 SH3YL1 HCN3 UGCG UBE2R2 RPS4X BPNT1 SUN2 GABPA TCTN1 MTFR1 PSMB2 PDP1 JOSD1 ISCU LRRC8A TSPAN3 EMC7 ZNHIT1 SNAP23 FDX1 ACSL3 AGT RER1 CLDN10 CMC1 CALR SENP3 ARGLU1 KIF21A PGAP3 POLD3 TMEM14C SYNGAP1 RNF227 TMEM176A PDZK1IP1 SLC25A3 LYPLAL1 CLDN2 MIF4GD MAS1 LCN12 USP13 DEXI NCOA2 DLG2 C10orf62 BRK1 ZBED3 ADAMTS15 CSF1 TREH LURAP1L MT-ATP6 ATP1A1 ST3GAL2 ACSM3 ALG10B TOR1A EXTL3 VAV2 ORMDL2 PTER SERPINA6 DNAJB9 SBF2 BANF1 PBLD LRP2 TMEM100 GRHPR SCARB2 SIM1 KDELR2 JAGN1 COX7A2L IGFBP4 MT-ND1 PLEKHA1 CAMLG PRADC1 ENTPD5 AHCY ADD3 CLIP2 CDT1 POLR2I GLYATL1 CTNNAL1 IHH NDUFAF5 SRL PDIA6 PEX11G PRIM2 FGF13 TRIP11 NAPRT DUSP26 MRPL22 PDK4 PARG TBC1D22B MRPS9 HACL2 RIDA ZNF614 CST5 KLF10 SESTD1 ARSD SPIN1 TPT1 RHBDD1 PPM1K ZNF134 SNPH MAGEE1 ZHX1 SAR1B PHTF1 SIL1 SLC16A9 TIPRL PYURF HRG POMT1 FPGT CACNB3 POLA1 TTBK1 ABCF2 FN3KRP BTK SLC22A6 GPT2 SIK2 C1orf159 PCK1 POLD2 CILK1 PAQR5 GAA SOD3 PLG GNB1 CSNK1D LDHA DMXL2 MX1 ERGIC3 ASPH UNC50 ARHGEF9 MTX1 CTSZ ZBTB17 MVB12A HOXD8 CLTB RNF141 CCPG1 TIMM17A LEMD3 ITM2B TMEM178A TMEM42 UBE2D3 GABARAPL1 RHOB TUBG1 REXO1 BBOX1 SRSF7 OFD1 TMCO1 SLC8B1 GPS1 PSMC5 SMS MFAP3L DNAJB14 PPM1D WIPI1 CNPY2 TTC13 APLP2 CABP4 SLC41A1 ARG2 CCDC71L ZNF646 SLC9A2 ARL1 DNAJC25 SORBS3 PNPLA4 EIF3L CDK13 ZFP36L2 HAO2 SKIC8 G0S2 PAF1 PLXNA3 ZNF345 SLC5A2 DZANK1 VDAC1 OAF PANK2 GRN TNFRSF25 PRKAA2 ACVR2B LRRC4C SMIM11 CAPRIN2 LIN7B SDC1 HPD ZNF584 KIFC1 POFUT4 PDPK1 NOB1 NUCB2 SLC38A10 PIGB TFEC SLC25A24 MAP2K1 FUCA1 GDF7 GNAS DIRAS3 CTSB RNF186 SHC1 SCCPDH DIRAS1 ERGIC2 CYB5R1 RFWD3 NPC2 MIOX WDR48 SPP1 ADH1C ST7L MYO15A HLA-A TGOLN2 SLC22A7 ENPEP AKR1C3 PDE12 TCP1 TIMD4 RBPMS2 TYW1B UBE2N SAR1A F13A1 RARB TTC5 CYBC1 EMC4 TMED7 PRCP NRP1 KATNAL1 SART3 ZNF100 XPNPEP2 NR2F6 ZNF740 ACOT9 FAHD1 PTH1R POLR1H SLFN5 ASPDH NANOG NDUFB10 COL5A1 PGRMC2 CYP8B1 M6PR HIC2 DHTKD1 ZNF556 NHERF1 SLC51B LAMP2 CKS1B TMEM183A MEIOB TXNL1 AGPAT3 ESPNL CSDC2 FGFR4 TMEM205 SPRED2 ACOT11 MTHFD1 CLCC1 CD63 DEPP1 SERINC2 PSMB1 TP53I13 ATG2A CCZ1B LONRF1 MSRA LSM5 SRSF5 GMCL1 PAAF1 SLC39A10 SRSF3 FZD1 STUB1 PNPLA8 KLHL27 VDR HIP1R TINAG TRIM5 VAMP8 IGIP KDM6B HIBADH ASXL2 PIGT HDAC1 GINM1 HSD17B2 MTMR8 LARP4 KLF6 MYO6 CTSC GDF15 MT-CO1 DCTD CPQ CYSLTR2 DHRS7 ANKRD9 SEMA6A HOMER2 POLR2A RPL4 MED7 APOM NAAA TIMP4 MME TMEM18 OLFM2 RDH10 BNIP3L NPM2 INAVA SNED1 CFAP36 MSMO1 PEPD UFL1 CHID1 AGRN STK24 WASHC5 GMPR CABLES1 PTGR2 MT-CYB CMC2 RNF128 COLEC11 EEF1A2 PIK3R4 PPP4C PDE1A FHIP1B NAGA LDB1 STOM NAXE HEY1 DISP1 PCDHGB6 GPATCH2L AGTRAP ATP6V0B THEM6 MYO19 TMEM150A VCPKMT NAGLU AK3 PLGRKT ZNF615 NQO2 EPHX1 FBP1 GET1 KLF15 COLGALT1 EPDR1 HACD4 ANTKMT DIMT1 SLC22A12 SMIM10L2A CLCN7 P4HA1 RALGAPA1 ODR4 SOX5 PPIB MBD3 CPTP GOLGA8A BIN1 INTS10 HLA-DRA ANG KIAA0930 TMEM147 HPGD OTUD4 NLRP3 ECH1 CA12 POMGNT2 TMEM198 SEMA4A TRIM36 SLC41A2 DYNLL1 ADM SURF2 SLCO4C1 SARAF XRN2 SEC61B G6PC1 GLS ZSWIM6 GAREM2 USP30 ALG3 SLC1A4 TNPO3 SNF8 NPTN TBC1D23 WASF1 OGFOD3 RAB3GAP1 IGFBP6 SLC39A8 TBC1D32 PPP1R3F ATPAF1 CRYM VPS4A KLRC2 SLC39A6 DAD1 CDKN1B DDX49 NBPF20 LTBR MTCL2 SPINT2 PDGFB OAS2 TMT1A TMED5 DORIP1 MPDU1 CMBL RCL1 SPSB1 SLC2A4RG EBP PARM1 MANF TSPAN6 GPRC5B CSRP2 SP140 UROD TMEM243 FTCD CYP4V2 FAH GPR162 ATG101 VPS52 SPDL1 SEPHS2 DHDH HMGN1 SPCS1 BRCC3 AP2S1 EIF4B GPR155 CHPF2 NDUFS3 SLC34A1 LONP1 NDUFC2 CRLS1 PNP SLC5A10 SGCD AMN1 CATSPER1 REEP6 SPCS3 NAA60 SEC14L1 LAPTM4A PRSS8 DHRS1 VSNL1 TRIM6 MOB2 REEP5 GJB2 WDR89 ITGB8 DPYSL2 DOCK8 RBBP6 METTL9 PEX5 GADD45A LASP1 RPL7 NBEAL1 TAF6 ATP6V0D2 SLC6A13 TMEM174 SLC25A36 ANGPTL3 RNASEH2C PIPOX TBC1D17 IDS ARL6IP1 NOX4 RAB1A ALDH8A1 CMTM6 CDHR5 SAXO5 FOXQ1 WRAP53 GSTA2 KHNYN ATP11A NENF XPO6 DNAH7 KIF13B GAL3ST1 MT-CO3 ALKAL2 CORO2B OAT DNAH2 MSL2 AOC1 AGK HSD17B14 SERPINE2 SRPRB RACK1 CTDSPL ARHGAP24 DNAJC3 CLCN5 ALG5 TUBB SLC66A2 MCM6 CENPV TACC2 NOL10 GOPC ARLN VLDLR ISOC1 TRPC5OS GATC ZNF484 SLC29A2 TST GGH CDKL1 APH1A LYZ PPCS PPP1R16B ODC1 CBX7 NCS1 SSBP1 ADAMTS6 HINT2 CRTAP MED13 NKAIN3 ACAA1 CAMTA1 SNX13 VIPAS39 CUEDC2 MT-ND2 ENPP2 HEXB PLPP1 ORMDL1 ATP6AP1 MEF2D TMUB1 CEP85 XRCC4 SCRN2 TRAPPC11 DDRGK1 MAPT KCND3 HERC3 ATRAID LRATD1 SLC7A2 KCNK5 GCHFR IL6R ITGAE MMP11 CIB1 ADAM9 EGLN1 ASS1 ARMCX2 SERPINI1 ADPRS SLC9A3 TTC36 ERICH4 HSPD1 CD151 COL18A1 AZIN1 DPY19L2 FABP1 ATG3 OSBPL6 ACTR1A EPHA1 HYPK TMEM242 NDFIP2 AZGP1 CYP2J2 DPEP1 WDR72 NDUFAB1 HNRNPDL EIF5 AIG1 HADH PAH SLC16A10 HLA-B STAC3 UPP2 UBE3D CAT SAMTOR TMEM131 OLA1 SPATA6L ALDH1L1 LGALS3BP PAPPA F3 HSDL2 FAM20C GGACT CTSV MT-ND3 HMGN4 IER3IP1 H2AZ1 ART5 IK KLHDC2 TDP2 HIP1 PXMP2 SLC25A42 ASPSCR1 NT5DC1 ZNF75D MCRIP2 GTF3C6 RPL30 RBP5 PALM3 F2R AJM1 FHL2 PLEKHG4B CTSH ARHGAP33 OSBPL10 LTAP1 PRKAR2A TTYH3 HSP90B1 TUBB2A ZBTB14 PTGER3 SLC25A32 BEX4 CYP27B1 TM2D1 CNTNAP3 TMED9 IQANK1 ABHD14A IGFBP7 TRAPPC5 EDAR MIMS1 FMO2 GSTCD LRRC19 SLC25A44 PPIP5K1 HMGB1 ZDHHC20 TRIM68 RHEB IFT38 FKBP5 NCOA4 ARL8B ATP5MC3 CLEC18A TMEM252 LRP2BP CYFIP1 RARS1 SLC22A8 TMEM273 CFAP300 CCDC198 TARS3 CD81 MAPK15 RRBP1 LAMA1 CEP112 DPP9 FKBP4 ZCCHC17 ASB15 GCNA VPS33B BCAP31 MOB4 ACKR3 AFF1 GTF2H5 BRI3 IGSF3 TIMM23B GLUL SLC67A1 CDH16 CALM1 P3H2 LY6E ARL17A PDIA4 AFM SLC17A3 TM7SF3 COTL1 BCAM PNRC1 GPAA1 BHMT MLH1 ZNRF3 TMEM132A IFNGR1 SNX27 LYSET MINPP1 ADM2 ASB8 TENM3 WDR83OS TTC19 KIAA2013 GALNT1 FAM151A SLC13A3 DRG1 AGO2 FAM234A AQP1 PRR12 ATP6V0E1 DRD4 DLG1 RBM18 DPF3 ZNHIT3 PPP1R16A TMBIM4 MASTL S100A4 NTRK2 AK4 PITPNC1 DIS3 EGFLAM USP18 CARS2 DAZAP1 PPIC LLGL1 SCML4 RBP4 SSR4 SMPD1 ELMOD2 PRODH2 NFIC PSMD8 SDHAF3 RETREG1 SUCLA2 EWSR1 BHMT2 CAMK2N1 DPYS PCSK1N MT1HL1 SSPN JUNB TMEM39B HLA-G HOXA10 HSD17B4 SLC27A4 TMEM91 ZDHHC1 GLYAT TSNAXIP1 WFIKKN1 SORD TGFBR1 CXCL3 CD164 ZNF503 GNB5 MGAM BACE1 GC DCAF7 ZBTB47 TMEM37 SLC38A2 SLC39A14 G6PC3 IGF1R CPD MRPS22 H3-3B MINK1 OCIAD1 ATE1 SLC20A2 LEFTY1 C1QTNF12 HSPA5 APOE MANBAL ATP5F1D NDUFV1 TMCO6 NUBP2 TRMT10C DHRS4L2 CDPF1 SLC2A2 RUSC2 JTB ABI2 FBXW2 DYNLT2B NDFIP1 GPATCH11 KHK ZC3HC1 SHANK2 C19orf81 H2AZ2 CYP4A11 GANAB APOBEC3C PSD3 DENND5B HMGCS1 MTCH1 CD3G ASB17 SUMF2 MRPL4 TAF4 SLC30A8 KCNK6 ZNF90 SLC4A4 NAT10 DRC2 SLCO4A1 SBDS TFAM AHCYL1 DNAJC15 SPI1 P2RY8 MOB3C ARHGAP12 EEPD1 STAG3 ARF4 CIAPIN1 DHRSX TMEM219 SLC27A2 TMEM176B EPOP SLC39A5 TMEM59 ANKFY1 FN3K CFI PPP2R2C TMEM14B TMEM187 GALE CIBAR1 LRRN2 ODAD3 CSNK2A3 RNF13 ALKBH8 SLC16A4 PGM1 ERMAP SKIDA1 POMP PRTFDC1 LRR1 DHRS7B TP53INP2 UGT2A3 ACTR3C RPL9 H2AJ KLHL2 SPIRE1 VPS29 MYH3 ZFR SDF4 TSEN15 NOL4L DNAAF2 SGK2 IARS1 NSL1 ZNF726 LPL TAP2 AEBP1 SMPD2 FMO1 DAPK1 PTP4A2 LPIN2 CHPT1 CEBPD NUCB1 EPS8 ATP2A2 CYB561A3 EBPL ZSWIM4 ZDHHC18 SNRNP48 IL34 SLC33A1 RBM47 ACE IDNK GPX3 RETREG2 TNK2 RPN1 ANKRD65 OGT HPR ST7 EMC10 PCBD1 TBL1X MT-ND5 NUDT21 CA2 B2M MECOM ZNF596 BSCL2 TUBG2 PSCA MIEF1 TSPAN1 EAF2 HMOX1 CCT5 CNIH4 HDHD2 VCAM1 RAB32 ARPC5 ITGA6 LSM8 NPAS2 ATXN3 DCTN1 TBC1D12 L3HYPDH HNRNPC AKR7A2 AREL1 JUND HSD17B12 B4GALT2 YIPF4 TRAPPC8 TMEM87B ESRRA MGST1 HADHB WIF1 SPON1 ATP13A1 DYNLRB1 FUCA2 PIP5K1C ALDH16A1 MLH3 MTCH2 SEC61G CSTF3 TUBB4B DEMA1 GDA OCLN RDH11 SLC16A12 BSG KDM1A SUPT6H TMEM167B EXT2 FYB1 SEC11C MRPL18 NSMF ARL6IP5 MYDGF CAND2 HMOX2 PSPH PCK2 CKAP4 NR4A2 TPRKB TLNRD1 ZNF649 ETFRF1 MFSD12 TMEM41A SUCNR1 LAMP1 LACTB2 ELOVL4 KCNJ15 IGSF11 CLTRN IL13RA1 SDHC S100P SMIM24 NHSL3 SAP30L ESRRG CRTC3 CNP SLC25A4 GID4 ANPEP RNF7 FBXL2 PCNX4 CCDC163 SRPK1 P4HTM HLA-DRB1 HERPUD1 ACMSD GLRX2 SLC1A5 CD59 NCKAP1 C1orf115 PGK1 PLEKHO1 SMARCA5 ALDH2 TMEM208 TANGO6 SLC7A8 APPBP2 ZSCAN18 RNASEH1 PLXNB2 TYMS GHR USP2 ZNF711 SLC39A1 ASB6 IFT56 ILF2 FBXL22 MCRS1 SIRT5 AAMP PHF20 PSMD10 PCBP2 CYRIA FREM1 STAU1 PGRMC1 PPARA YY1AP1 CRIM1 PDIA3 PEX26 SPAG6 TNFSF10 SUMO2 CHDH REEP3 MCFD2 TXNDC12 IFT70A SLC22A11 SMIM19 TSPAN12 EEF1A1 VSTM4 TPST2 PBRM1 EFHD1 MT-ND4L GPRIN3 CXorf38 MPC2 UTP18

Column: MGG3-8-e1442-s006.xlsx-Sheet1-Cluster_1_-
Caption: to downstream GO and KEGG analysis (Complete ACE2 co‐expressed genes are documented in Table **S4**)  Table S4  Click here for additional data file
Genes (94): MICOS10 PCP4 NDUFA3 IFITM3 MT1G GABARAP COX7C RPS26 TAF1D MT1E ATP5MF MT1F SYF2 S100A10 RPS27 NDUFA13 PSME1 CDC42SE2 DAB2 KRT19 FAM133B RPL37A ZNF267 S100A11 NIPSNAP2 RXYLT1 RPS4Y1 RPL36A HSPA1B SLC25A37 RPL31 DEFB1 DCDC2 S100A13 OXT TBCA VAMP5 GOLGA2 POLR2L ARL14EP UQCRQ RPS15A UBC ATP5MC1 NME1 RGS14 UQCC5 ACOT2 TOMM5 SVIP ATP5ME RELA KYNU H2BC5 OST4 AGXT COQ8A AJUBA CNOT9 RPL21 USP53 AURKAIP1 S100A1 COX17 MIF NDUFA1 FAHD2A RPS10 RPL12 NABP2 DESI2 SPATS2L AP2B1 EIF5A NQO1 RPL26 NSRP1 RPL41 RPS8 ATP5MJ PLAAT4 RPS29 FABP3 RPL17 UQCR11 FXYD2 C1orf53 DTNBP1 COPB1 MT1H SRRM1 DYNC1I2 WFDC2 RPL39

Column: MGG3-8-e1442-s006.xlsx-Sheet1-Cluster_2
Caption: to downstream GO and KEGG analysis (Complete ACE2 co‐expressed genes are documented in Table **S4**)  Table S4  Click here for additional data file
Genes (1041): GBP1 ENPP6 CLTC SBNO1 TFRC ZNHIT2 TLR7 CEP170B SERPINI1 KATNA1 MTIF2 INPP5E MRPL32 HAGH UBL7 PFKL TST SLC46A1 SLC67A1 UGT1A6 ZMYM2 CCDC167 SF3B1 SLC5A10 PLAC8 RBM12B PDZK1 APLP2 BCAP31 ADIRF TXNDC12 CDC50A SAC3D1 CALR RAB24 GNAS C8orf82 CLDN10 SMU1 CDK4 PCDH11Y MRPL39 SPACA9 SLC17A5 MRPL15 GIMAP4 QKI BTBD6 CWC25 ERRFI1 ANKRD34B SYN2 CD59 SPCS2 FOXA3 ZNF234 TMEM229B ARHGEF9 CLTRN CD164 RNF152 CYP4A22 EPCAM HNF4G CPE CFAP74 CTHRC1 INO80E CCND2 HSPA2 PGRMC1 TRAF3 MTHFR RNF141 SLC25A47 ANAPC13 DLD OBSCN MT-ND2 WNK1 PRUNE1 RPN2 AASS ZNF527 POLL MS4A6A CDK5R1 AQP1 RNASE6 PCDHGA5 AZIN2 SAMD8 GJC3 APOH SLC25A18 ERCC3 METTL6 QNG1 CPNE3 CDH15 CDHR5 L1TD1 SLC7A13 MSH5 PACSIN1 NPTXR FUCA2 TET1 LAPTM4A SLC3A1 SLC6A18 EDARADD TCP10L UCHL3 CPNE9 DNAJA3 TPTE IPO11 CTXN3 ENTPD5 DUOX1 LAIR1 SLC35B4 TMIGD1 TMEM184B FYN COBLL1 DUSP1 HSP90AA1 MT-ND4 CRHBP SLC25A26 PDIA6 FDX1 PCDH9 SMC1A EGFLAM ACADVL SNRNP40 IWS1 RNF135 ATP6V1B2 G0S2 SLC31A2 ERCC6 PDIA3 PROS1 UNC13D USB1 DNAJC18 PCK1 SCAP RASEF LDB2 XYLB ENTPD8 MARCKS C8A OTUB1 TOB1 OSTC TUBB4B SLC22A7 KPNA1 GLYATL1 IREB2 PCNA PHYH TMEM38B USH1G CHRM3 MT-CYB GSK3A EXOG SERPINB8 TSR3 H1-10 PPP1R9B TMEM98 SSR4 SLC13A2 PLXNB1 TSPAN33 KCTD16 ECE1 TNIP1 OCIAD1 FLT4 NDC1 AIG1 MPP7 CTSA NOXO1 ARHGAP31 ANPEP DPEP1 UBR1 CHID1 ADK MYOZ2 JKAMP ZFP2 CEBPA ID2 KRAS CATSPERQ ACAT2 ETFB MCOLN2 RBFOX2 KCNJ1 RPL30 SPCS3 RDH11 FRA10AC1 N4BP2L2 RECK ASB8 CLDN2 HSP90B1 CYP4F12 NAT2 PGAP4 PDZK1IP1 RNASE4 HELB OSGIN2 MAP1B TEPSIN MT-CO1 PRODH2 MRPS9 KANSL3 VPS9D1 KANK3 SERF1A ALX1 EYS TRIB1 ZSCAN20 PACC1 SCARB1 CPN2 RERGL CTSB PDSS2 PDIA4 TMEM87B RORC TFE3 CEBPD RNF138 CRYBG1 GCHFR CLASP1 MCUR1 HACD4 TMEM59 GTPBP4 RPN1 VAV3 PRPSAP1 CEACAM3 RCN1 ZNF396 SMARCA1 CD82 KPTN CMC1 GABPB2 CYP2R1 ATP6AP2 CTPS1 EIF1AX SH3KBP1 TIMD4 TRMT61B MXD3 IGFBP4 GPAA1 SCMH1 SLC37A2 NEDD4 PHEX C1orf56 FXR1 RNF149 GOT1 ZCCHC17 RASSF5 RIGI IGF2R MMP9 PLD1 PNPLA1 ZFPL1 BANP NOL6 HELQ COXFA4L3 BTD TTC13 CES2 CSRNP3 HSF2 LRRC4 IRF6 TMEM219 NQO2 MAFK NUCKS1 ACTR6 RNF227 PTN ENDOD1 ZDHHC12 EXOC3L4 MIOX LRRK1 SRRM3 ATP1B1 EFR3B GADD45A SPATA45 DHRS1 NKRF USP4 LDHA TPCN2 CYP3A4 KCNK5 GNPTAB SLC27A2 RITA1 SLC25A40 ZSCAN29 SLC36A2 HMGB2 GGH TCL1B SLC7A14 SLC23A1 CD63 DCXR BSG ZNF680 ZSCAN32 MITF NDOR1 GNA14 PAOX ALDOB CTXN1 TMEM164 FN3K AFF3 CCPG1 GSTA1 DNHD1 HACL2 HGH1 ASPHD1 SLC17A3 ZNF786 GTF3C5 SLC22A1 CCM2 ADI1 CLN3 ENGASE ITGA6 KDM2A ICAM3 DDX3X APLF AK4 ALLC LUZP1 TMT1A LBR NID1 TNFAIP3 MRPL46 RIDA ESPN HUNK PKP2 LMAN1 SHARPIN SLC22A6 MXRA8 GRWD1 AKR7A2 AMN RAPGEF1 TMEM109 ZPR1 PDE11A UPK1B NCKIPSD MT-ND5 ABCA6 ATP13A2 TMEM176A PRNP SLC39A5 GNMT PER3 SLC2A5 BRPF3 TNFRSF13C PDZD7 SH3BP5L PBX3 CCNH C12orf60 C8orf88 KCTD6 BCAS4 RAB36 NPR2 TCP1 TYK2 HPF1 SLC22A2 DIS3 UTP18 IAH1 RNF13 ECHDC3 MRPL24 METTL16 CIAPIN1 BRI3BP GPRC5C SLC10A7 XKR6 HDHD2 IPO13 FLVCR1 CLTB CNTN3 TTPA SERINC2 AGMAT CP RHPN1 KAZALD1 PCBP2 EPDR1 SRSF5 PLEKHA2 HOXD10 SLC44A4 FHL3 HGFAC CYP27A1 SLC8B1 EHBP1L1 MAPKAPK2 IMPDH1 RPL17-C18orf32 TMBIM6 SLC4A4 SLC33A1 ERG28 RAVER2 GEMIN6 SLC25A33 VKORC1L1 COPA CABLES1 HEXA PCP2 TIMP2 RTN4 AZGP1 FMO4 C1orf21 SEC23IP RNF130 SLC4A2 ATP11B HOOK1 ENPP1 ENPP3 IGBP1 ACY3 TGFBR2 DENND4B SLC25A51 CKAP4 ZNF883 MTDH GGTLC3 SASH3 SLC38A4 TMEM175 PGRMC2 TRAPPC14 RRAS SLMAP FBXL5 ITM2A SLC5A1 CEP350 ABHD6 SLC25A23 SEPHS1 PCIF1 NEK3 ZNF287 RNF20 PCDHGA8 CEP250 TEC GNG12 MED9 HAUS3 PLG SPN PSMA4 IL1RAP TMEM62 EMC10 TNS3 BRF1 SCART1 BDH2 DLST TOB2 DOLK PRPF40A ZNF646 WDR19 NBPF11 KIF3C CACNA1E FBL ATIC PTH1R UBTD2 TKFC RFNG TRIM33 HIBCH PALM MRPS22 IDH2 DYNLL1 KIF5B SOCS6 CYBA DNAJB14 MT-ND1 PRRC2C ASH2L CD99 PKP3 EZH2 DUSP12 MYBPC2 ANAPC10 DLGAP3 SLC25A15 RAP1GDS1 TPRA1 MEPCE CYP4A11 SLC25A27 RNF166 WFDC1 TM9SF1 TMEM205 ZNF132 TSPAN3 PHKG1 MLLT10 SUSD3 P4HA2 PRCP EMC7 VDAC2 LENG8 TMEM37 XPNPEP2 C14orf93 PEX3 HIP1 CYC1 PHLPP2 CDCA8 ATP1A1 CFAP46 NOTCH1 HOXA2 TCN2 TMEM242 IL17RA BTN3A2 ADAM10 KCNA7 RAB17 DEPP1 CHPT1 FES SCHIP1 ATF7IP TMED1 SMYD2 GPHRA CALHM6 OSBPL6 PEMT TBC1D12 ANTXR2 UBE3A CYB5R2 TMC4 ZBTB1 SERPINF2 CHCHD4 SSBP2 ZHX2 LRP1 PCDHA12 GRK4 HLA-A PHC1 SUSD2 BEST1 TIMELESS CDC14B DAPK1 DHRS7B GMFG EPHX1 CELF5 MSRA MIMS1 UTP4 GGA2 MLF2 DHPS POLE4 CC2D2B JTB TMEM82 CFLAR MED28 APOE ZNF860 CYP4F2 PIGF ZFYVE28 PPT2 ULK4 HACD3 SAP25 ZNF454 MYDGF LRRC42 CUL5 CYB5A RAD18 LRP10 NCLN SUCNR1 CCDC134 CCDC92 SLC22A11 PRKCSH PYURF CCDC102A ZCCHC3 TCTN3 SERPINE2 PRR5 SERTAD3 TMEM88 TRIM13 RAMAC EXOC6 DCUN1D3 BORA CES3 PIP5K1B ZNF471 INAFM1 OSCAR FCGR2A KRT85 ANXA7 CFAP418 GTF3C1 SLFN13 LSP1 SHF FABP5 TMT1B PDCD7 NRM PON3 UMOD SLC1A5 TMEM9 DCAF4 ATG4A SRSF9 HOXC5 RIC3 SPOCK1 MRPS35 RNF207 PPP1CA SERPINB6 TSPAN15 MLEC ARFGAP3 CRYL1 SCN9A C14orf119 ENPEP DEPDC1B FGF13 NEIL1 TGOLN2 CTSL PDZD2 ADAMTSL5 SLC16A9 SACS GCC1 TRIM14 SRSF7 HMG20A CTSH BPI MANF MST1 SLC39A8 MKRN2 GIMAP1 CYB5R1 IRX5 SEC61B LIMS1 TRIM6 DRC7 P3H2 PSAP STAB1 ADAMTSL2 HSPA1A AFM SELENOP SH3D19 TPMT GPT SLC35F2 NAT8 ARMCX4 BNIP3 SLAIN2 RGS1 SPTLC2 CUBN EHMT1 TMEM101 TFG MAGEH1 HSD17B11 ATP6V1D ABHD14A WASHC3 CAMKK1 GSTO1 MPC1 ZNF791 TMEM53 SLC35E3 ATP5PB SETD1A TPT1 CENPL ZBTB43 SLC25A29 CDH16 RTRAF R3HDM1 F10 TCEA2 ITPKC ZNF706 SDC2 HIVEP2 MAPK8IP2 TNFSF10 NUDT9 SPINT2 ANKRD27 SYNE2 ID1 EMC4 MT-CO2 MRPL30 CCNE1 SDF2L1 EDAR POLR2C MED15 NFATC2 GALE FMO5 GGACT PCK2 BCKDHB CWC22 SCLT1 ALDH2 SLC3A2 BRAF SLC37A4 PEX7 NBN SDHAF3 CFAP251 MT-ATP6 FOLR1 POLR3GL TRAPPC8 ANKRD34A DIO1 MT-CO3 UGT2A3 NINJ1 UBE2D4 TINAG PTCH1 ZNF497 ATP6V0A1 APOM WDR44 GOLGA6L10 ZFP82 USP18 GAREM1 SLC28A1 PACSIN3 AAR2 FBXL6 DRD4 IDH3G SDR39U1 RNASET2 SLC9A2 ZNF320 PLPP2 JAK3 ENC1 ASPG BHMT2 STX4 ACAA1 HEATR5A HOXB2 ECHDC1 G6PC1 PMFBP1 CORO2A PTTG1IP MRPL12 SMIM3 PTPRG SART3 ABCB9 GRIN3B C11orf98 TAPBPL EVA1C DENND5B USHBP1 LY6E TMEM126A FH SORL1 TUBA4A LRCH4 AKAP5 PLEKHG6 EBPL ANKRD46 SMC2 UGT2A1 C5orf22 MRPS18A HEXB ARSA SOS1 NAXD BHMT RARRES1 PPP1R14C AIMP2 NENF CPQ SARAF CUTC FOS ERLIN2 MT1HL1 AP4M1 C4orf33 NUP155 ARL1 AKAP1 PHTF1 MYRIP MTOR ACTB ZNF7 TMEM176B BAZ1B GDF7 TIMM17A HNRNPH3 CD2 GP1BA WNT3 M6PR TM9SF2 DPP4 PLCE1 NOL4L SLC22A12 C11orf86 YTHDF2 PCDH12 SPINK1 LCA5 RNF126 SMIM24 UQCRC1 DCTN5 CD9 ADAP2 ARLN PAM SERPINA6 USP2 BRK1 ARSK MEST LIN7C ACADM TXN CIMIP2A ZBTB4 RYR1 KICS2 MAB21L4 PEPD C1QTNF12 PEBP1 CST3 MAP3K6 PRKX SPTLC1 AK2 KANK2 NRG2 ZNF74 MGARP ZNF511 RBP4 CYP17A1 OCRL IFT46 SLC39A13 PDCL DOCK8 SLC16A2 BPGM ZNF500 CTSV NPRL2 GC PALB2 MAPKAP1 ITM2B CA4 SPG21 MTG2 WDR93 IGF2BP1 ZNF736 PRKDC FAM3C ALDH3A1 BMPR1A DDC USP1 GAL3ST1 ZFP36L2 GAS1 SCGN CHAF1B NEK4 RABGGTA H1-4 CYP2J2 ATP6V0B KIF3A AGT SPP1 HDAC10 MFHAS1 ZBTB8A GLYATL1B MPDU1 HSD17B10 PI4K2A CHFR METTL8 EBP ZNF780A PARM1 HRCT1 ZNF684 UBL4A RTCB RNF38 NHERF1 PTP4A2 SLC22A8 CRTC1 ASAH1 PPIL3 LRPAP1 ZBTB20 SLC41A3
